Paper: PMC2765577
Source: Rummagene, which extracts columns of genes from supplementary tables. Genes are given as human symbols even where the study used another organism, and not in the table's order.

Column: v1.xml-Table_1-Cytokine_Panel
Genes (7): CCL2, CCL5, CXCL10, EGF, IL6, TIMP1, VEGFA
